Paper: PMC6593294
Gene lists read by software from the paper's tables and supplementary files (Rummagene). Names were converted to human gene symbols, whatever the organism studied; row order is not kept.

Column: Table_1.docx-0-Gene
Caption: variant, 11 variants: six intronic variants and five variants upstream or downstream the gene (**Supplementary Table S1**)  Click here for additional data file
Genes (9): AFDN, AMOTL2, CALCRL, CCDC30, CDCA8, DOCK11, PNLIPRP1, POM121C, TTLL2
